Gene lists read by software from the paper's tables and supplementary files (Rummagene). Names were converted to human gene symbols, whatever the organism studied; row order is not kept.

Genes (8): CDCA5 CBX2 NUF2 CDCA4 CDCA3 CDCA2 CDCA7 CDCA8
Column: tcr-10-07-3404.nxml--CDCA_subtype
Caption: CDCA7 and CDCA8 were 2.700, 2.774, 2.106, 2.214, 2.674, 2.290, 2.111 and 2.028, respectively (**Table 1**)  Significant difference in expression of CDCA protein family subtypes between gastric cancer and normal gastric tissuesCDCA1CDCA2CDCA3CDCA4CDCA5CDCA6CDCA7CDCA8

Paper: PMC8798863
